Paper: PMC9326446
Source: Rummagene, which extracts columns of genes from supplementary tables. Genes are given as human symbols even where the study used another organism, and not in the table's order.

Column: fnmol-15-920221.nxml--Unnamed_0
Caption: (III-4) had 29 variants (Table 1), and the severe proband (I'-2) had 40 variants (**Table 2**)  The mtDNA variants in the severe patient (I'-2)12S rRNA16S rRNAMT-ND1MT-ND2MT-CO1MT-CO2MT-ATP6MT-CO3MT-ND3MT-ND4MT-ND5MT-ND6MT-CybtRNAPro
Genes (10): MT-ATP6, MT-CO1, MT-CO2, MT-CO3, MT-ND1, MT-ND2, MT-ND3, MT-ND4, MT-ND5, MT-ND6
